Paper: PMC12314728
Gene lists read by software from the paper's tables and supplementary files (Rummagene). Names were converted to human gene symbols, whatever the organism studied; row order is not kept.

Column: jamanetwopen-e2523978-s001.pdf-19-Within-Network
Genes (6): DNAAF19, NAA50, PON1, PRSS27, SLC40A1, SYNM
